Paper: PMC10810013
Source: Rummagene, which extracts columns of genes from supplementary tables. Genes are given as human symbols even where the study used another organism, and not in the table's order.

Column: 12987_2024_511_MOESM2_ESM.xlsx-Transporters-Unnamed_1
Genes (12): CACNA2D2 CALHM1 KCNK1 KCNK12 KCNU1 P2RX6 SLC15A4 SLC29A4 SLC39A5 SLC4A1 SLC5A6 SLC6A20

Column: 12987_2024_511_MOESM2_ESM.xlsx-Transporters-Unnamed_2
Genes (11): CACNA2D2 KCNK1 KCNK12 KCNU1 P2RX6 SLC15A4 SLC29A4 SLC39A5 SLC4A1 SLC5A6 SLC6A20

Column: 12987_2024_511_MOESM4_ESM.xlsx-Transporters-Unnamed_1
Genes (15): ABCA4 ABCD4 ANO3 CACNA2D2 GRINA KCNJ11 KCNK16 KCNT1 SLC15A2 SLC16A12 SLC16A4 SLC22A7 SLC4A1 SLC4A8 SLC5A5

Column: 12987_2024_511_MOESM4_ESM.xlsx-Transporters-Unnamed_2
Genes (11): ANO3 CACNA2D2 GRINA KCNK16 KCNT1 SLC15A2 SLC16A12 SLC22A7 SLC4A1 SLC4A8 SLC5A5
